Paper: PMC11913663
Source: Rummagene, which extracts columns of genes from supplementary tables. Genes are given as human symbols even where the study used another organism, and not in the table's order.

Column: Table4.xlsx-Sheet1-gene
Genes (10): CXCL8, GBP1, IFI44, IFIT1, ISG15, MX1, MX2, RIGI, RSAD2, TLR4

Column: Table5.xlsx-Sheet1-gene
Genes (23): CXCL10, DHX58, GBP2, IFI44, IFIH1, IFIT1, IFIT2, IFITM1, IFNA4, IFNL3, IL1B, IRF2, IRF7, ISG15, ISG20, MX1, MX2, NLRP3, OAS1, RIGI, RSAD2, TNF, TRIM25

Column: Table6.xlsx-Sheet1-gene
Genes (13): CXCL10, DHX58, EIF2AK2, IFI44, IFIT1, IFIT2, IL6, IRF7, ISG15, ISG20, MX1, RIGI, TRIM25
